Paper: PMC8336345
Gene lists read by software from the paper's tables and supplementary files (Rummagene). Names were converted to human gene symbols, whatever the organism studied; row order is not kept.

Column: 12864_2021_Article_7846.nxml--Gene
Caption: examined the online Ocular Tissue Database (https://genome.uiowa.edu/otdb/) [65]. These results are reported in Table **7**  Gene expression values from the Ocular Tissue Database (OTDB), indicated as Affymetrix Probe Logarithmic Intensity Error (PLIER) normalized value. In bold are reported the genes found in common in the AGS and GLGS-UGLI cohortsGeneAPCFCHSD2GJC1HRASMSH2NIPBLPAFAH1B1RAD50SOS1ARHGAP11BATMBRCA2CCDC73FPR2HLA-DRB1HLA-DRB5KIF20BKLRC3MGAMPLK4PRB1PRB4PSG1PSG3PSG4PSG6PSG9PTENRHDSCN1ASYCP2TBC1D3B
Genes (33): ALG1, APC, ATM, BLM, BRCA2, BTNL3, CCDC73, CFTR, COL3A1, ERVV-1, FCHSD2, FOXG1, HIP1, HRAS, KIF20B, MGAM, MSH2, NIPBL, NRG3, PAFAH1B1, PRB1, PTEN, RAD50, RHD, SCN1A, SDHB, SOS1, SYCP1, SYCP2, TBCK, TCF3, TRIM40, ZDHHC11

Column: 12864_2021_Article_7846.nxml--Unnamed_0
Genes (8): APC, BRCA2, COL3A1, MFSD8, NIPBL, SCN1A, SDHB, ZDHHC11

Column: 12864_2021_Article_7846.nxml--Gene_ID
Genes (10): APC, BRCA2, COL3A1, HLA-DRB1, HLA-DRB5, MFSD8, NIPBL, SCN1A, SDHB, ZDHHC11

Column: 12864_2021_Article_7846.nxml--Unnamed_1
Genes (32): APC, ARHGAP11B, ATM, BRCA2, CCDC73, FCHSD2, FPR2, GJC1, HLA-DRB1, HLA-DRB5, HRAS, KIF20B, KLRC3, MGAM, MSH2, NIPBL, PAFAH1B1, PLK4, PRB1, PRB4, PSG1, PSG3, PSG4, PSG6, PSG9, PTEN, RAD50, RHD, SCN1A, SOS1, SYCP2, TBC1D3B

Column: 12864_2021_7846_MOESM1_ESM.xlsx-Supplementary_data_1-Unnamed_1
Caption: overrepresentation test using the PANTHER Classification System and applying the Bonferroni correction. We included **1**  Additional file 1
Genes (82): ACOT1, ACOT2, ADAM11, ALG1, APC, ARHGAP11B, ATM, BLM, BRCA2, CCDC73, CCL3L1, CD177, CEP290, CFTR, CHRFAM7A, COL3A1, CPTP, EPPK1, ERVV-1, FCHSD2, FOXG1, FPR2, FPR3, GJC1, HEATR4, HFE, HIP1, HLA-A, HLA-DRB1, HLA-DRB5, HLA-G, HRAS, KIF20B, KLRC3, LARP1B, MADCAM1, MFSD8, MGAM, MSH2, NIPBL, PAFAH1B1, PCDHA1, PCDHA10, PCDHA2, PCDHA3, PCDHA4, PCDHA5, PCDHA6, PCDHA7, PCDHA8, PCDHA9, PLEC, PLK4, PRB1, PRB4, PSG1, PSG11, PSG2, PSG3, PSG4, PSG5, PSG6, PSG7, PSG9, PTEN, RAD50, RHD, SCN1A, SDHB, SH2B3, SOS1, STK11, SYCP2, TAS1R3, TAS2R43, TBC1D3B, TBCK, TCF3, TMTC3, TPGS1, TRIM40, ZDHHC11
